Paper: PMC9626538
Source: Rummagene, which extracts columns of genes from supplementary tables. Genes are given as human symbols even where the study used another organism, and not in the table's order.

Column: mmc5.xlsx-epi_net_diff_exper-Unnamed_1
Caption: Supplementary File 4
Genes (49): CNOT11 DCTPP1 ATOX1 SEPHS2 CEACAM5 ARL6IP1 CD2BP2 TIMM29 KDM1A RNF40 TMEM219 TBC1D10B ZNF768 PRR14 KCTD13 RNF7 TPM4 STX4 TARS1 NCBP2 C1QB MVP C1QA HIBCH CEACAM7 RAB3D TMC5 TNFAIP2 G3BP1 ZNF688 FBRS INO80E ZNF117 ASPHD1 TRIB2 ITPR3 YPEL3 BRD4 TAOK2 B4GALT5 H2AC8 RNF114 ORAI3 ZNF689 AP1M1 IFNGR2 H2BC5 RAB8A GDPD3
